Paper: PMC9905824
Source: Rummagene, which extracts columns of genes from supplementary tables. Genes are given as human symbols even where the study used another organism, and not in the table's order.

Column: fimmu-14-1012841.nxml--Target
Caption: strategies and different tumor antigens studied in pre-clinical and clinical studies are reviewed ( **Table 1**)  List of nanobody-based CAR-T cellsBCMACD38CD33CD20CD22CD72CD7MUC1PMSAVEGFR2TAG-72HER2CD20&HER2CD19&CD20CD13&TIM3CD19&CD20 &CD22CD33&CD123 &CLL1EGFRCD105
Genes (10): CD22, CD33, CD38, CD7, CD72, EGFR, ERBB2, KDR, MUC1, TNFRSF17
